Paper: PMC4927941
Source: Rummagene, which extracts columns of genes from supplementary tables. Genes are given as human symbols even where the study used another organism, and not in the table's order.

Column: jad-49-3-jad150440.nxml--Gene_symbol
Caption: set to only 13, excluding all demographic variables. For a list of genes, see **Table 3**  Genes in gene model with variable importance scoresRPL36ALMRPL51ING3CETN2NDUFA1LOC653658AK2LOC646200NDUFS5LOC654121ZMAT2RPS27A
Genes (9): AK2, CETN2, ING3, MRPL51, NDUFA1, NDUFS5, RPL36AL, RPS27A, ZMAT2
